Paper: PMC6282318
Source: Rummagene, which extracts columns of genes from supplementary tables. Genes are given as human symbols even where the study used another organism, and not in the table's order.

Column: 12885_2018_5116_MOESM4_ESM.docx-0-ERBB3
Caption: constructed and sequenced using the Ion S5 NGS system (Thermo Fisher Scientific) (Additional file **4**)  Table S4. List of genes included in the customized NGS panel. (DOCX 12 kb)
Genes (9): ERBB4, ESR1, EZH2, FBXW7, FGFR1, FGFR2, FGFR3, FLT3, FOXL2

Column: 12885_2018_5116_MOESM4_ESM.docx-0-GNA11
Caption: constructed and sequenced using the Ion S5 NGS system (Thermo Fisher Scientific) (Additional file **4**)  Table S4. List of genes included in the customized NGS panel. (DOCX 12 kb)
Genes (9): GNAQ, GNAS, H3-3A, HNF1A, HRAS, IDH1, IDH2, JAK2, JAK3

Column: 12885_2018_5116_MOESM4_ESM.docx-0-KDR
Caption: constructed and sequenced using the Ion S5 NGS system (Thermo Fisher Scientific) (Additional file **4**)  Table S4. List of genes included in the customized NGS panel. (DOCX 12 kb)
Genes (9): KIT, KRAS, MAP2K1, MDM2, MET, MLH1, MPL, MYC, MYCN

Column: 12885_2018_5116_MOESM4_ESM.docx-0-NOTCH1
Caption: constructed and sequenced using the Ion S5 NGS system (Thermo Fisher Scientific) (Additional file **4**)  Table S4. List of genes included in the customized NGS panel. (DOCX 12 kb)
Genes (9): NPM1, NRAS, PDGFRA, PIK3CA, PIK3R1, PTEN, PTPN11, RB1, RET

Column: 12885_2018_5116_MOESM4_ESM.docx-0-RHOA
Caption: constructed and sequenced using the Ion S5 NGS system (Thermo Fisher Scientific) (Additional file **4**)  Table S4. List of genes included in the customized NGS panel. (DOCX 12 kb)
Genes (9): RICTOR, ROS1, SMAD4, SMARCB1, SMO, SRC, STK11, TERT, TP53
